Gene lists read by software from the paper's tables and supplementary files (Rummagene). Names were converted to human gene symbols, whatever the organism studied; row order is not kept.

Genes (10): ATP5PF F10 F11 F12 F2 F3 F5 F7 F8 F9
Column: RA-014-D4RA06253A.nxml--Formulation_code

Paper: PMC11503159
